Gene lists read by software from the paper's tables and supplementary files (Rummagene). Names were converted to human gene symbols, whatever the organism studied; row order is not kept.

Genes (429): CFAP144, CRIP1, CUX2, CFAP95, KCNK15, PLAC8, KYNU, CAPSL, CLXN, EXO1, KIF19, C11orf16, SHF, LRRC36, SLC13A2, EIF3CL, LXN, DRC1, TSPAN2, GDPD3, DRC5, AS3MT, MAP3K19, DAW1, MAPK15, PRKAR2B, SNURF, SPRR1A, CFAP47, STOML3, CYP2B6, SMKR1, PLPPR3, MMP13, PWWP3B, C7orf57, PNLIPRP3, CFAP206, CFAP74, SEMA3B, PPDPFL, G0S2, GPR162, EPHA4, MUC12, SLC7A2, MROH9, AQP4, SPAG8, HGD, RPS9, SPMIP6, BAIAP3, DEUP1, BCL2A1, TFPI2, ANKUB1, IFI6, DENND5B, MRAP2, VSIG10L, RASAL1, C14orf132, LGALS7B, VWF, CLDN5, MUC15, C1QTNF1, FOXN4, H2AC19, CYP2C18, TMEM106A, CXCL5, SLC2A4, DEFB4A, LRGUK, DNAH10, DNAAF4, MYB, SCNN1G, SLC26A9, ANKRD66, FAM43A, CCDC187, GPR15LG, CROCC2, TMPRSS11B, RASD2, EML1, SLC39A2, CORO7, MS4A8, SPINK5, CFAP90, TPPP3, RIBC2, CNN1, MYEOV, SAA2-SAA4, ZNF750, CDHR3, SRMS, SRPK3, NCF4, GRHL3, VAV3, HEYL, ZNF709, GUCY1A1, ASPHD1, TLCD4, PNMA6A, PRRT2, C6orf118, CYSRT1, PPP1R9A, RPTN, TMPRSS11F, DLEC1, HYDIN, FAM81B, TEKT1, MUC20, CFAP73, PRPH, HMGCS2, ACTBL2, TNFAIP2, CTTNBP2, EGFL6, TGM5, CRYM, MPP4, CFAP65, THSD8, GSTA2, ASPG, COXFA4L3, PIH1D2, RFLNB, SBSN, CABCOCO1, CIMIP2C, MSRA, UBXN10, ITGB3, PDK4, HOATZ, CDC20B, DRC12, SNX31, TMEM200B, CFAP210, DNAH3, HS3ST6, TTC29, UPK2, FAM216B, SPRR2F, DNAH6, LRRC46, ALDH1L2, MSC, GRB14, LRRC26, NOS2, DYNLRB2, ODAD2, SACK1C, S100A7, H3C10, ODAD3, AKAP14, PZP, IL13, RSPH9, NEK5, KCNJ2, SNTN, IQUB, KRT13, DCDC1, CFAP61, GLYATL2, FAM222A, TP73, ARC, FETUB, OLFM4, SMOC1, NACAD, CDKN3, ICAM1, CYP27A1, MILR1, KRT14, PPP4R4, CFAP46, SAA4, SCGB2A1, CIBAR2, CYP2F1, CCDC74B, VTCN1, PIK3AP1, PNPLA3, CCDC170, NOX1, PBK, ZNF474, LEMD1, LOXL2, UMODL1, SHISA8, CXCL3, DNAAF1, DNAH9, CFAP70, LY75-CD302, CFAP43, C2CD4B, MNS1, CAPNS2, BNIPL, APOBEC3A, BCAT1, CFAP57, TSPAN12, DNAAF3, CFAP45, PLA2G2A, PHACTR3, PLA2G4E, SPRR3, TNFRSF19, TMEM225B, RARRES1, CIMIP5, RPL17-C18orf32, HES6, CFAP126, PANX2, NLRP14, BBOF1, LGALS7, SAA2, CCDC78, ELAPOR1, MCIDAS, LRRC10B, PCDHGA9, A2ML1, GYPC, VWA3B, WDR38, SPEF2, IL36RN, SACK1D, TMPRSS11E, ZBBX, PDGFD, CIMAP3, KRT16, CCDC17, CYP2A13, ANKRD35, CCN3, IL5RA, LANCL3, NNMT, RASSF2, CERS3, TMEM232, CSF3, AQP5, HSPE1-MOB4, KRT78, CCDC180, ATP2A3, CYP2D6, SPEF1, CDC25A, FAM131C, NXF3, GDA, SEMA3D, SAMD15, ODAD1, EFHB, DNAH11, KRT15, ATP10B, UGT2A1, POPDC3, MMP12, TUBA4B, CCNO, SLC16A9, NHLRC4, CIMIP1, CCL20, TNIP3, KLK13, SYT5, SERPINI2, LRRC71, MKX, H4C8, FAIM2, MORN5, DNAAF8, NEK10, LAPTM5, ADH7, KRT24, TMEM45A, DAPL1, CDK7, RAP1GAP, CC2D2A, WDR49, DNAH2, SPAG17, CPA4, ATP12A, IL19, CYP4B1, TCN1, CACNG4, FOXJ1, ZMYND10, DNAI4, LOC102723475, CRNN, CCDC3, JPH2, AANAT, RSPH1, DEGS2, ARMC3, MUC21, NXNL2, MAL, SLC26A4, DRC7, DOCK3, APOBEC4, H4C5, UGT2A2, IVL, ADA2, TFF3, TMEM169, LRRIQ1, IL17C, COL5A3, NGEF, SPAG6, CFAP77, ITGB2, RSPH4A, SERPINA3, TMEM190, SRRM3, EGR2, GJB7, NEU4, KLK12, PDE4B, SNCAIP, PTGES, SSC4D, CBR3, MAP1A, KRT4, CFAP276, DSG1, PDGFB, ODAD4, CHURC1-FNTB, ERICH3, KCTD14, IL36A, EGFL8, MICOS10-NBL1, TEKT2, COMMD3-BMI1, KLK10, PRR29, DRC3, ASCL2, TMEM50B, STXBP6, SLC27A3, CFAP161, CFAP52, SAA1, KCNQ3, EBI3, ROPN1L, TCF19, TCHH, CDHR4, ZACN, DNAH12, DNAI1, ABCB11, TTLL9, CRHR2, CFAP91, CLCA4, RSPH10B, TNFRSF18, TSNAXIP1, SLC16A4, CCDC40, GSTM3, SMIM5, DNAI2, NOTCH4, ALOXE3, UPK3BL1, CCDC15, HOPX, CFAP300, SAXO2, TMEM200C, CFAP99, MESP1
Column: 41467_2023_44488_MOESM5_ESM.xlsx-D17_actinonin_treated_vs_UT-Gene
Caption: hANOs were separated into different clusters (Fig. 5A, B). There were 468 differentiated genes (1**2**)  Supplementary Data 2

Genes (1569): TMC4, KLLN, PTGS2, KCNG1, TEKT1, SBSN, PLK4, MESP1, CFAP184, SHC2, DYSF, DDO, BTG4, WDR93, SLC5A9, PCDH19, MORN3, SACS, RTP4, CCDC30, MEPE, CFAP263, PTPRCAP, JPH2, DEPDC1, CATSPERB, ARHGAP44, DYNC2H1, ITGB2, CIMIP2C, POLQ, ASPHD2, C12orf75, MS4A8, LRRC49, HEATR9, DPCD, TCN1, C8orf89, CFAP58, IFT57, DYNLT4, PLEKHO1, ERICH3, EFCAB10, CROCC2, ERP27, KMO, TUBB4B, DRC5, GALM, TGM2, GNG4, GYPC, DCDC2, KIAA0825, TFF3, KLK7, ASPHD1, IFT140, P2RX5, SEC14L4, HOGA1, H2AC13, BUB1B-PAK6, C8orf88, SCARF2, P4HTM, SPATA18, TEKT3, STRIP2, LRTOMT, CXorf58, CYSRT1, DCST2, RADX, HOPX, HHATL, TPPP3, GPRC5B, CCDC191, ROBO3, CES4A, CBFA2T3, RSPH9, AKT3, TUBA1A, DEPP1, BRD3OS, SERPINB11, ZC2HC1C, RUMY2, CIPC, KIF27, CFAP73, FGF1, PFKFB4, GAS2L2, LRRC36, PLEKHB1, CERS3, UFC1, CDC42EP2, AMY1C, SPDEF, SPAG17, DRAXIN, GRM7, MMP12, ABCC2, DNAH3, VASN, TGFBR3, TLR4, UCN2, PROS1, WDR31, FIGN, TSGA10, COXFA4L2, XK, ELL3, CLIC5, MRAP2, NAT14, GALNT6, TNNT3, MDH1B, FSIP1, IL1A, FAM161A, SLC41A2, LYG1, P2RX6, FBXW10, SERPINA3, TVP23C-CDRT4, VWA7, MINAR1, IFT88, SERPINE1, DPY19L2, CFAP54, BCL2A1, DNAI3, POU2AF1, PLPPR3, DYNC2I2, TTLL9, NPHP1, TOP2A, DRC3, ESPL1, MYCBPAP, CYP4F11, FRMD5, APBB1, ROS1, OSBPL6, CCR9, H2AJ, SLCO4A1, ANKRD37, TTC34, CA2, SPEF1, ZBTB16, IFT74, ZNF385C, IFT81, SERPINB2, DRC4, SYT8, LRRC74B, TRPC6, PPP1R18, PARM1, C11orf52, HCN4, MORN2, CFAP161, STRBP, IDNK, MNS1, ERCC1, ENKUR, ANKMY1, ARHGAP33, TNFRSF19, MKS1, CLIP2, AK8, IDO1, EFCAB6, H2BC26, H3C8, BMP2, PKIA, PLXND1, IL16, FBXL22, ZSCAN1, DUSP6, WNT5B, KCND3, RASAL1, ERICH2, FHAD1, NFATC2, IFT46, TINAGL1, CLHC1, ZFHX2, DAB2, TTC21B, TNNC2, PDPN, CES1, TROAP, CROCC, SAMD15, FAM187A, ARSI, KLK6, WHRN, MMP9, DNAH12, DZANK1, CCDC148, FAM227B, SCN3B, GGT5, LRRC56, TMEM107, RASSF2, CCDC78, IRX2, RBM20, GPR162, DNAAF2, HIC1, LRP4, RIMKLA, SMPD3, SLC23A1, TNNC1, ARHGAP26, PALM2AKAP2, GPR15LG, FXYD1, CACNG6, PAX8, TAGLN3, DYNLT2B, IFT172, FOXJ1, CDH4, HSPBP1, DIO1, SH3PXD2B, HGD, RSPH10B2, CADM1, TNFAIP2, PAQR5, FERMT2, CYP4A11, DNAAF8, DNAJA4, ASPG, CIMIP5, SIAH3, CCDC138, FAP, PRUNE2, RPGRIP1L, CIDEB, GUCA1B, COXFA4L3, OLFM4, CYP2A6, TTLL7, KLHL6, MAPK8IP1, C12orf56, HHLA2, SLC25A37, TCP11, GTF2H4, LHX2, RGS7BP, MELK, AGBL4, CCDC13, LTK, ADAMTS10, LRWD1, ZNF473, GJB7, PBK, C11orf16, DRC11, TP53AIP1, ZEB1, HACD4, GDF7, POU2F2, IQUB, PSENEN, AKAP14, SLC32A1, SPATA33, TAFA2, COL12A1, TESMIN, CKB, ANKRD54, CENPS-CORT, SLC26A9, BAIAP3, TMC3, HS3ST6, CDK20, KLHL41, FANK1, ARK2C, DUSP18, CCDC17, KYNU, RNF182, GOLGA8H, CYB5D1, MAP3K19, IQCC, IRX6, C6orf118, BEST4, CSPP1, CATSPERE, MYB, RIBC1, CFAP43, PADI1, LAMA3, TGFB1I1, CWH43, CFAP90, DNAI7, DNAL4, HMGN3, C1orf141, DRC1, ALDH1A1, HEG1, CCDC39, TMEM253, RHBDF2, CFAP99, CCNJL, MRGPRX3, DTX3, TLL1, TEKT2, EFCAB5, NHLH1, GCH1, GABRB3, WRAP53, PATL2, AKAP3, MICOS10-NBL1, GMNC, DRC12, USP51, PNLIPRP3, CAPNS2, DCBLD1, CFAP95, DNAI4, CDH2, PRKAR2B, DSCAML1, CIMIP1, EFCAB13, CENPS, POC1B-GALNT4, DNALI1, LEMD1, CYP24A1, ABCB11, COL7A1, RND2, SIPA1, CAP2, DCX, CATSPERD, IFT56, KCNRG, ZFP3, FAM86B1, IFT27, CPXM1, ZNF599, C8orf48, TRIP13, TTK, MORN1, UBD, CEP41, DCT, HES6, ZNF440, DEFB4A, FADS3, POPDC3, PSTPIP2, GSTM2, GSTT2B, DYNLRB2, RIBC2, LIAT1, RBP2, ADRB1, KIF2C, FYB1, ABCC6, NME7, FSTL3, TCTN1, NXF2B, NEURL3, C11orf97, DUSP7, RFX2, MUC5AC, B9D2, ALOX15B, HMGB2, TMSB15B, CYP11A1, LY6H, ISLR, PRRT3, UPK3BL1, BICDL1, TIMP4, DOCK3, STPG1, TUB, CRNN, AK7, EME1, SPA17, SPMIP6, C10orf95, H4C5, LZTFL1, TTC23L, ACAP1, DLL4, TTC12, KLK8, IFNE, TRIM27, NME9, TP73, DPF1, MB, SAXO4, NEK11, JHY, PPP1R36, ECRG4, SFRP1, SHF, NRG4, SNAI2, PLA2G4C, PAPPA, WDR17, IK, POPDC1, SLC6A20, RPGR, PHOSPHO2, CFAP44, DRAM1, FRMD4A, CFAP221, SPAG5, TIGD4, SAA4, ANK1, TNS3, VEPH1, MAPK15, MINDY4, ZNF214, ACAT1, CCNB3, CFAP96, C7orf57, ARMC3, TMEM231, SERPINB7, LOC107983987, ZSCAN5A, ABCC3, TEAD2, ALDH3A1, LRRC26, CIMIP2B, IFT122, CCDC34, SVOPL, TMEM232, CASQ2, DISP3, TNC, TTLL6, LONRF2, SLC9A7, LDLRAD1, CCDC121, KCNE1, UGT2A1, REEP1, SLC19A1, KIFC1, ICOSLG, RIIAD1, RPE65, WNT9A, C4A, H1-5, GSTA2, C19orf18, ZNHIT2, TXNDC8, GAS7, ZNF20, DRC9, GPR137C, BSCL2, PCSK1N, ZDHHC14, FAXDC2, GSTA3, SAXO2, CDCA2, H4C15, TNFSF14, CXCL3, CFAP47, LCK, MAGIX, CFAP77, NXF2, HNF1B, TAF4B, CALHM2, KRT13, UPK1B, AMY1B, MAN1A1, ENKD1, CCDC74A, CCDC190, ACE, TOGARAM1, LKAAEAR1, DENND6B, ALDOB, RGS22, CIBAR2, FMN2, GDF15, AEBP1, DZIP1, KRT80, TTC21A, ZNF487, TEKT4, CXCL8, NMU, EVA1A, NUP62CL, SPATA24, GRIN3B, RARRES1, DRC10, CFAP69, IL17C, TLR2, HSD11B1, MAP9, KIF20A, E2F8, DNAH7, ERVW-1, CFAP119, NCALD, FEZ1, BST1, SEMA3D, CKAP2L, TNFSF12, TMPRSS3, DYDC2, CDC20B, BAALC, WFDC6, KIF4A, CLCA4, PAIP2B, TNFRSF11B, DLX4, ABHD12B, RAET1L, QTGAL, CARD10, WDR19, CRIP1, TNNI3, BBS4, STX1A, CCDC89, CORO7-PAM16, CSF1, FAM3B, TNIK, PLEKHA4, IQCK, ZC3H12A, CFAP206, CCDC180, CEP97, PIK3AP1, ARHGAP39, SH3RF3, AANAT, FDXR, CLEC7A, SPATA7, CTXN1, ICA1L, CELSR3, ADA2, SEMA6A, SPEF2, TMPRSS7, HES5, CACNG4, KCNJ12, FOXC2, PPIL6, PRTFDC1, CD164L2, KCNH3, MOK, DNAH5, RNF157, ATP6V0A4, FAM237B, NCMAP, TTC29, REC8, FAT4, RFLNB, H2BC5, ADGRA1, TTLL13, DNAH11, PYGM, NUSAP1, AOC3, FAM47E, CFAP46, KIAA0319, CD19, SPTSSB, IQCH, CYP2C18, RDM1, TNFRSF6B, CNIH2, WDR54, CD38, KIF21A, ZMAT1, FCGBP, CDKL1, ZNF157, HBG1, ADPRHL1, LOC102723475, KALRN, SNCAIP, CD200R1L, CEP162, CALML5, KLK5, ANXA2R, MAL, HIVEP3, GET1, TLCD4, DYDC1, GARIN5B, MLF1, CRISP2, TLDC2, CIMAP1B, ALDH3B1, CCDC157, PTPRT, NHLRC4, CCDC160, RABL2B, KIF9, FBXO32, SPTBN4, PCDH20, CFAP61, PZP, MMP3, OSCP1, FLNC, C11orf71, WDR38, CFAP57, SMAD9, H2AC16, CLMP, CA12, STMND1, ICAM2, CFAP91, AXDND1, FGF2, VSTM4, CSF2, TPPP, CDH6, PCDHGA11, PDZRN3, TMEM212, ATP2B3, CCDC40, PDE6B, S1PR4, LRRC34, CIMAP3, EPS8L3, CHST2, SAXO6, TIPE1, CFAP251, WIPF1, SNPH, TMEM67, LRRN1, FAM184A, PDE4B, TTC16, RNF32, CFAP141, ODAD2, C22orf15, DZIP1L, GPR135, PINLYP, PACRG, AMIGO3, CDKL2, C2, NOXRED1, MUC15, VIPR2, TNIP3, PLAC8, DNAL1, OCA2, SAA1, ZBTB22, EFHB, LEKR1, SPATS1, FAM216B, FSD1L, CFAP298-TCP10L, PCP4L1, KANK4, UNC79, TTLL5, CFAP70, ZMYND10, KSR2, XDH, CCP110, CYBRD1, SSBP4, FRMPD2, B9D1, ERLN, H1-4, CFAP36, SLC52A1, SPRR1A, PECR, EFCAB12, AADACL2, MPP3, CUBN, PTGES, SPAG8, CFAP210, RIPOR2, NUP210, BIRC3, ITGAL, NOMO3, HEPHL1, FAM229B, CDCA5, C2orf81, RND1, CST6, C9orf72, WDR49, RP1, PCDHGA12, MYCBP, NPIPA7, LAMB3, KIF17, KRT4, EPPIN, ODAD4, CFAP20, CDC20, RRAD, CLBA1, VAV3, MUC12, C6orf163, DNAAF11, BCL2L15, NIPSNAP3B, KIF24, DNAAF4, CCNB2, VCF2, CENPF, LRRC23, SORCS2, SACK1C, CXCL6, NFAM1, H3C1, KNCN, CSRP3, LRRIQ1, GABBR1, MIPEP, FBXO36, KATNAL2, ABCD2, TGM5, STOX1, MEP1A, IFT52, CLDN9, USH2A, CCDC187, ANKRD66, SEMA7A, ROPN1L, ARHGEF33, SRCIN1, DNER, CD4, HYLS1, TMEM45A, DNAI2, KRT14, CCDC60, RNF175, RNASE1, FBXW9, PLAAT1, WDR87, DRC7, ECT2L, HSD17B2, GDAP1, CCR7, RSPH4A, EDNRB, SLC39A14, DNAH1, KL, KIF18B, COL21A1, PID1, TNFAIP6, PCYT1B, CALML4, TICAM2, COPRS, DNAH2, ITGB3, SLC4A4, GSTM3, DNAH10, PAPSS2, ABCC4, ITGB6, FAM149A, C14orf132, CRACD, ENO3, CFAP299, PRR7, ATP12A, SYT7, MPP2, IFT54, MEX3B, CCDC171, TNFRSF18, ANKRD18A, ALOX15, NCAPG, LRCOL1, AQP10, GRB14, TOX2, C1S, IFT38, ABTB2, FBXO15, MUC5B, LTF, LCA5L, CRACDL, MEIG1, MAP1A, LRRC10B, TCTN2, SYTL3, CCN2, IFT80, CFAP20DC, F5, MYLK3, EML1, ASF1B, PPP1R3G, LRRIQ3, DRC2, MROH9, MAK, STX2, PHTF1, DNAAF1, CEP128, PCDHGA4, GLB1L2, GPA33, CFAP276, MOBP, TSPYL4, EPB41L3, WDR97, AQP1, CYP2F1, LAMB1, CTHRC1, ODAD1, RSPH10B, TNFAIP3, C1QTNF8, OAF, LRRC27, CCDC146, LY6G5C, ACBD7, LGSN, ESM1, SAMHD1, BBOF1, CFAP97D2, CSF3, SLURP2, OSMR, VWA3B, NEK10, CENPK, ST8SIA6, IRAK3, CRISPLD1, FAM20C, PRG2, MAP6, PRR18, DUOXA2, ANKRD42, PRSS3, TTLL10, ASTN2, FOXL1, NRCAM, EML6, SPATA6, KRT78, ITPRIPL1, ADAD2, PRR29, KDR, OR2A4, REXO5, RAB36, DNAAF19, LRRC3, CNTF, MAP7D2, TMPRSS11B, ANKFN1, GPR156, C9orf43, GON7, DERL3, RAD51AP1, C1QTNF5, ETS1, RBM24, SMIM5, PLCH1, ADAMTS1, DNAI1, ANKRD35, KLHDC7B, BUB1, SLC38A8, TCF24, SMIM22, GIPC2, RUVBL2, SCUBE1, PIH1D2, SPEG, ACSBG1, ELMOD1, GNA14, CDH11, SLC17A9, CNTRL, DNAAF6, ODF2, ORAI2, ADAMTS12, CYP27A1, CLU, ANGPTL4, LAPTM5, CC2D2A, KLHL32, CXCL13, HYDIN, TEX26, LMNTD1, IL1B, PPM1E, SYNGAP1, NLRC3, LCN2, CNTN1, GLB1L, PNLDC1, SLC4A8, TCHH, TOGARAM2, C5AR1, ADGB, C10orf67, PDGFB, NALF2, FABP6, PHF19, CFAP157, VRK3, H2AC11, CDK1, DEMA1, NUCB2, LRRC73, CCDC181, ZNF396, AZU1, NOS3, H2BC15, UMODL1, FGF14, TRPA1, DEUP1, SACK1A, SOCS2, ARMC2, B3GALT9, NUDC, DYNC2LI1, DUSP19, TMEM106C, DCDC2B, LRRC31, IFT25, JPH3, IFT70A, PLPP4, ODAPH, SH3GL3, AKNA, ARG2, UBXN11, INHBE, ANXA1, MATCAP2, TSPAN19, MAT1A, NME5, SLC51B, CNTN5, BNIPL, RAB30, CAPS2, LRGUK, AKAP12, ITGA5, DOC2A, SPNS3, SPINK5, RBKS, UBXN10, GRIN2D, SLC39A8, HOATZ, C1QTNF1, SLC9C2, CBY1, HBB, VWA3A, DZIP3, MMP7, FOCAD, ADAMTS6, LRRC18, INHBA, EPX, CFB, PPOX, NSUN7, DCDC1, ANKRD31, ADAM19, CABCOCO1, MYCT1, H2BC11, TUBA4B, WIPF3, ADH7, LCA5, KIT, ELN, RHEBL1, ADGRB1, SLC28A2, BMP15, KIF15, C1orf87, RFX3, ROPN1B, PVRIG, NXNL2, IGF2, WDR90, SLC22A4, SMN2, ULK4, S1PR3, CPA4, CFAP65, CYP27C1, FLACC1, EBI3, DAW1, LDHD, LRRC70, FOXI1, PTGER2, CUX2, RET, FBXO43, CAPN13, CACNA1D, SYT16, NPIPA5, DRD2, CCDC74B, KIAA2012, WDR73, CORO6, CCDC57, ITGA4, ROBO4, BCO1, MKX, SRD5A2, TMT1A, STOML3, LRRC46, AGR3, PRPH, COL27A1, TGM3, PPP1R1B, DNAH6, CCL20, CFAP52, ADGRG3, METTL27, DACT1, CNTD1, EPHB1, PLAAT2, SCEL, NWD1, CDC25B, SPAG16, ERBB4, IRAG2, CCDC110, COL4A1, IMPG2, DEGS2, GPM6B, NOS2, EID2B, TFPI2, WNT5A, NPC1L1, SPRR3, C20orf96, BCO2, FAM13C, CFAP45, IRAG1, AMY1A, LY6G5B, PRRT1B, CHI3L2, GNAZ, ZG16B, VSIG8, RSPH1, ANKRD45, AP1S2, H3C10, DLK2, FGD1, RFX8, MEGF6, RLN2, BTC, PWWP3B, GPR176, PMEPA1, KNDC1, AZGP1, DRC8, ARL6, CCDC81, SPATA4, AK6, KIF6, PPP1R10, CERKL, FILIP1, AK9, ARHGAP18, FUZ, COL6A2, ODAD3, TMPRSS11F, LRRC43, VTCN1, RUVBL1, SMIM34, SPATA6L, HRK, DHRS11, CIMIP6, CFAP126, LRP12, IL5RA, CCNP, ZDHHC11B, CFAP74, RAET1E, DNAH9, MORN5, AGBL3, TMIE, ARMH1, SLC27A3, FBXL13, TMEM200C, ZDHHC1, DNAJB13, CEP19, SPACA9, KCNB1, CDC14A, DTNA, SYN2, CAPN9, BUB1B, SCN1B, STUM, NGEF, WDR5B, CR1L, SLC25A14, PAX3, HMCN2, FAM216A, EFCAB11, EPHB2, NEK5, ANKDD1B, GRM5, APOBEC4, C6, CFAP300, SLCO5A1, SCGB2A1, EFCAB7, ADAMTS14, SMKR1, UCP2, PIERCE1, STRA6, NCBP2L, ARHGEF26, STK33, WDPCP, H4C11, H2AC8, EGFL6, IL17REL, FOXA3, CHDH, DCLK1, CDHR4, TCP11X2, FER1L5, MSX1, BPIFA1, CDC25C, KNL1, ATF7IP2, PTPN22, CAPS, FAM81A, DTHD1, SNTN, OR2I1, PKIG, CATIP, TSPAN8, BCAT1, ADIRF, SAA2-SAA4, TMEM92, DENND11, CFAP92, CFAP107, TMPRSS11E, IFTAP, APELA, ZBBX, CFAP100, TMEM52, FBN1, POLR2I, IGSF10, ALOXE3, NUDT7, TRIM46, TP53TG5, ELOVL4, NAT1, MT2A, SERPINI1, TXLNB, LRRC71, GDPD3, SOD2, IL12RB1, ZNF648, COL6A1, SLC26A4, SERPINI2, NR5A2, CFAP144, RPTN, FGF5, TSPOAP1, SLC2A6, KRT16, NEK2, OMG, USH1C, MSC, CYP2C8, HS3ST3A1, REEP2, CA8, TPM2, SCGB1A1, CLXN, CCDC184, CENPM, MTTP, ZNF474, NUF2, CCL15, FIBCD1, TCIM, CNGA4, IRAK2, LTBP2, POC1A, C16orf46, PTPRH, DAPL1, AKR1C1, SYNPO, CCDC87, C5orf52, CAPSL, ARHGDIB, IFT43, CYP4B1, TMEM121, H3C13, CEP83, H1-2, RABL2A, SLC13A5, TMPRSS11A, UBE2QL1, ROR1, LRP2BP, MMP13, CLDN8, FREM2, SPAG6, CCDC73, C1R, PPP1R42, EFHC2, MARVELD1, NNMT, RAB3B, TEX9, AJAP1, SLFN13, C21orf58, MFSD6L, ANKUB1, C6orf52, LOXL2, DLEC1, GALNT16, ELFN2, SYNE1, TSPAN33, RFLNA, TBXAS1, KLHL13, C3AR1, LYPD2, ENO2, TSPYL5, CGB5, SCG3, CEP126, TIMM22, DNAAF3, CCDC33, BBS12, AKAP6, MILR1, ZMYND12, CLDN5, H4C8, DHRS3, ZNF273, CYP26B1, AGBL2, ASB9, IHH, TSNAXIP1, BBS9, NFASC, CFAP298, APCDD1, ERCC6L, ENO4, USP2, YPEL1, ATL1, SEMA5B, DYNLT5, NOX1, SMOX, RUNDC3B, SVEP1, MUC21, E2F7, KBTBD11, MAP10, ATG9B, SLC47A2, FN1, ADH6, MAP1B, WDR35, SLC6A15, C11orf65, FAM81B, CTTNBP2, CXCL5, ANLN, SHISA8, COL28A1, CFAP53, CDKN2C, ADAMTS7, WNT3, RSPH14, IFT22, FAM227A, CXCL1, INSL5, CDHR3, GCGR, KLHDC9, SAA2, TMEM190, SPATA17, KIF19, NXF3, CCDC170, EFHC1, C8orf34, CETN2, COL4A2
Column: 41467_2023_44488_MOESM5_ESM.xlsx-D24_actinonin_treated_vs_UT-Gene
Caption: hANOs were separated into different clusters (Fig. 5A, B). There were 468 differentiated genes (1**2**)  Supplementary Data 2

Paper: PMC10762242
